Paper: PMC4928990
Source: Rummagene, which extracts columns of genes from supplementary tables. Genes are given as human symbols even where the study used another organism, and not in the table's order.

Column: 1501678.nxml--Gene; d988f74571cbbe96e03ed96f9643e64e_1501678_Tables_S4-S5.xlsx-Table_S4-Unnamed_4
Caption: loci outside the MHC region showed genome-wide significance (Fig. 1, figs. S4 and S5, **Table 3**)  Genome-wide significant loci outside the MHC region and the top variant within the MHC region.Bold font in the left half of the table indicates novel loci, whereas bold font in the right half indicates variants that replicated in Sardinians. All P values shown are two-sided. Gene names of known loci are as listed by Sawcer et al. (3). C, chromosome. For additional details, see table S4MMEL1EVI5CD58RGS1CD86ANKRD55HLA-DRB1L3MBTL3IL2RAIntergenicTNFRSF1ADLEU1CLEC16AMAZSHMT1ERG
Genes (14): ANKRD55, CD58, CD86, CLEC16A, ERG, EVI5, HLA-DRB1, IL2RA, L3MBTL3, MAZ, MMEL1, RGS1, SHMT1, TNFRSF1A
